Paper: PMC7885155
Gene lists read by software from the paper's tables and supplementary files (Rummagene). Names were converted to human gene symbols, whatever the organism studied; row order is not kept.

Column: Supplementary_Data1.xlsx-table_S1-Table_SI_Differentially_expressed_genes
Caption: overexpression of miR-124 (Fig. 2E). The detailed list of gene expression is presented in **Table SI**  Supporting Data
Genes (626): NHP2, BCAS4, PDS5A, CDCA7L, ZNF550, TRAPPC11, SLC44A1, SCO1, CD320, SMIM29, PTGR2, HCST, ITGA7, NCF2, SLC22A5, PM20D2, COL12A1, ADM2, NKAPD1, RNF115, MBTD1, MAFB, REEP3, KIF5B, ALX4, RGS2, USP8, CCNA1, ZYG11B, TWF1, NAB2, NCCRP1, SIRT4, USP28, NARF, PHF13, TCTN1, SPCS1, EIF2AK4, ZBTB43, SCAF4, CFAP263, FSCN2, MRPS18A, DEPP1, HSD11B1L, MED10, TRUB2, TGIF1, TMEM209, TFAP4, ARHGAP29, ENC1, RPP14, TMSB4X, TRIB1, UHMK1, GNMT, PLOD2, KDM1B, CSF1, HBEGF, TGFB1I1, EXOC8, ZNF136, IRX5, EHF, FARP1, EFCAB7, CHST1, TMEM177, PLS1, PPIP5K2, ATP13A3, P3H3, DENND4A, BCAP31, ASAP2, FAM124A, ANLN, RTTN, CCDC71, ITGA2, AP4M1, LARP4, ESS2, SKIC3, USO1, C11orf71, JAK1, LMAN1, FAM3A, MAPK1, OSGIN2, UBE2S, ADAM12, LIMS1, AKAP17A, SLC25A4, BAMBI, KIF13A, ACBD4, RBMS2, MT2A, CISH, AK4, LIN7B, IRAK4, KAZN, LRBA, BBX, TOMM7, FGF2, INPP4A, ARFGEF1, NYAP1, DIO2, IFNL2, CCDC150, ZGLP1, NR1D1, TMEM208, GPR160, HLTF, ABLIM1, GOPC, LRP1, DCUN1D1, TTI1, HSPA5, DNAAF2, VPS13A, ATRIP, FBXO27, ZC3H12A, KMT2E, DNAJB6, JRKL, IPMK, INSIG1, RIOK3, KLF6, PRKCI, DECR2, LIF, SOS1, BCL6, CASP9, RNF135, PHF7, SLC30A9, ABHD11, DCAF6, TMUB2, BMP4, SNX4, PDE4D, TRAM1, TSC22D3, NOC4L, VAMP7, ZNF296, ZNF280D, PDCD4, CXCL11, CLPTM1L, HOXD8, KCTD3, GSR, DYNLT3, NDC80, TTC32, TMEM187, TMCC2, ZNF775, CFB, ELANE, PKP4, FCHO2, CDH5, USP49, FBXO42, WDR25, ERVV-2, CXCL3, SECTM1, BRWD3, ZNF146, ATP11B, LGR4, AGPS, OAS2, TUBB2A, CCDC9, CYP4F11, STRA6, SLCO4A1, RND1, CHM, LRRC40, IL15, PROS1, NADK2, TMEM123, ZRANB2, WASF3, CRY1, PIM2, SYNPO, RSRP1, MANF, MSMO1, GJC2, KRT34, PI3, PTAR1, DDIT3, SLC25A25, SPRYD3, EIF4EBP2, FBXO34, CSAG3, BBS1, PLSCR4, RAP2A, RBM12B, SNRPD1, DTX3, XPO4, PRG4, RPS6KA3, TBC1D15, DNAJB5, STK38, SPIRE1, CDC42BPB, RBL1, CZIB, PCDHB2, CSRNP1, PARP10, KIAA0930, TNNT1, CALY, IWS1, ERO1B, RAB2B, SAMD9, CPEB2, UFL1, GNAZ, CD70, ERCC6, MFAP3, KRT14, CHCHD5, MPV17L2, WWC2, CKAP2L, MTR, DNPH1, RHOC, IL1B, HDAC4, RTN4R, FNDC3A, LONRF1, PMAIP1, ADGRA3, TRNAU1AP, OSBPL8, ZKSCAN1, RHOBTB3, FBN2, IAH1, RDX, TASOR, DHX58, ARHGDIA, ADI1, MALL, CSE1L, PNPLA1, NCOR2, ANKRD13C, NECAP2, PPWD1, NUAK2, NEDD1, MUC16, MAP4K3, NCBP2, VPS50, CLDN1, MGAT1, NF1, RNF40, NR4A2, ABRAXAS2, INPP5A, CASP1, ADGRE1, EVI5, DYSF, ADPRM, MTIF3, LRRC47, SLC16A6, CACNB3, PLAAT4, TGFB2, S100A9, DNMT3B, FDFT1, TNF, MEGF9, DHX40, MTM1, DCPH1, PSIP1, SRA1, CDCA5, CXADR, IL11, GTPBP1, MNS1, NUPR1, CARMIL1, SEC63, PPP2CA, SMAD5, VPS4B, DBNDD1, INTS13, BPNT2, TENT5B, CXCL10, LPL, MICU2, METTL1, ZNF33B, MZT1, TM4SF5, HAT1, SLC15A3, ARHGAP21, PLAAT2, NLRP1, PTPRJ, KLHDC4, LENG1, SLC33A2, UBXN6, GSTK1, TMX3, GTF2I, GADD45A, EPGN, BROX, TOP2B, SFMBT2, TAOK3, ZFP36, ZNF266, CNN3, GPR173, ZNF467, RAD17, KIDINS220, RGS9, WWOX, FAM241B, ZNF799, SP4, SOD2, TOP2A, SMIM10, TPGS1, SCARF2, EXOC6, HSD3B1, RPS19BP1, BPGM, DUSP8, IMPA2, SOAT1, KIAA1143, SLC23A1, PLAGL1, DIS3, TNFAIP8, TAB3, NKX3-1, BMAL1, H3C10, DARS1, ATG2B, H3C4, STK35, FAM25G, LDLR, FAM78A, DNAJB1, SLC35F3, TBC1D3H, PTPN21, FOXN3, SMC4, CGA, EVA1B, IL6, FZD5, MDFIC, PHLDA2, SOCS1, TBK1, DDX59, TGFBR1, PNPLA3, ATAD2, PLEKHF2, ZSCAN32, CCR1, FPGT, USP6NL, APPL1, DOCK9, ARMCX6, TRNP1, POLE3, SNPH, IRF1, DDX39A, PDZD2, CEP55, TGS1, CTR9, ASNS, PPP2R1B, GATA4, NPFFR2, MAN1A2, PPP1R12B, APBB2, DHRS1, GOLGA5, ZC3H10, ZNF200, CEBPD, APOL1, GDF1, NFKBIA, LRFN3, CD46, SOX9, RB1, USP34, NCKAP1, WAC, GJD3, ADCY7, PIGN, SKOR1, PRKDC, AASDHPPT, FUOM, IFNL1, PPP1R15A, FZD6, RCOR2, STK26, LARS1, KCTD7, NRBF2, TMEM165, DEDD2, FAAH2, MITF, ZC3HAV1, HOGA1, C5orf24, ACSS2, EDEM3, TTK, DHRS2, PPFIBP1, CORO2B, ZNF28, CDYL, XTBD1, SLC35A1, NCAPG, HTRA3, CCNG1, CEACAM1, MSTO1, CRNKL1, PLEKHA5, MED23, BCL7C, ANKZF1, BRCA1, LCN15, SENP5, ABHD12B, ALOX5, SOX17, SPRY4, GON7, PXDN, WDR89, QKI, ZNF787, SH3BP5L, OSR2, CCL27, MOB1B, NEK7, ARHGAP45, STYX, RNF122, IL27RA, PQBP1, ANKRD39, ZNF337, PAPOLA, HERC1, AEN, TUBB3, RSAD2, NEU1, ADAP1, GJA5, PLK3, PSMB9, SMOX, MXD1, ARL2, GCFC2, MTAP, LIPT2, GPR137B, NIPBL, RNF149, SPINDOC, DUSP5, PRKACB, IL9R, INTS5, PPP2R5B, TMED1, KIF27, FNBP1, CXCL16, MYO9A, CMTM7, TMEM52, SLC39A8, SMIM3, UBTD1, UPK1A, GLCCI1, NIN, ATG4C, XPR1, INPP5E, TOR4A, IRF7, BCL2L11, GPNMB, PLAUR, SVIP, DBNDD2, DLL4, ZUP1, SCAF1, PMS1, CD82, ASCC3, ALG12, ING4, RFX7, BLM, CCDC86, ZMYM4, OPN3, SH3BGRL, SEC62, DUSP6, KCNJ14, TP53INP1, JMY, IQSEC1, LACTB, PABIR1, RAD51AP1, TTF1, DOCK7, TUBE1, ATP6V1C1, MATN3, ICE2, COPS2, ZNF526, IGFBP6, CXCL2, KIF16B, ABITRAM, ZBTB3, VSIG10L, HAGHL, ZNFX1, SQLE, TRUB1, SNAI3, DNAJC24, RNF157, INAFM1, ZNF395, ARID3B, TRIM24, SLC35F5, GBP2, ADD3, ASB13, PRPH
